Gene lists read by software from the paper's tables and supplementary files (Rummagene). Names were converted to human gene symbols, whatever the organism studied; row order is not kept.

Genes (26): ABO ADAM15 ASH1L ATP5PO C6orf15 CCR1 CCR2 CCR3 CCR5 CCR9 CCRL2 CXCR6 DPP9 FOXP4 FYCO1 IFNAR2 IL10RB LTF LZTFL1 MTX1 MUC1 SLC50A1 SLC6A20 TRIM46 TYK2 XCR1
Column: CPR-57-e13558-s002.pdf-64-Gene_name

Genes (39): ACSF3 ARHGAP27 ATP11A CAT CCHCR1 DCST2 EFNA4 ELF5 FBRSL1 FDX2 FUT2 GON4L HLA-A HLA-C ICAM3 ICAM5 IZUMO1 KRTCAP2 MAMSTR MRPS6 NAPSA NPNT NTN5 NUTM2E OAS1 OAS3 PDE4A PLEKHM1 PSORS1C2 RASIP1 RTP3 SACM1L SEMA6B SFTPA2 SFTPD SLC35B1 TCF19 WNT3 ZGLP1
Column: CPR-57-e13558-s002.pdf-65-TNFAIP8L1

Genes (39): ACSL6 AGRN AZGP1 CDC37 CDH15 CDSN CLK2 CLK3 COPS6 COQ10B DDX39B DSP EIF4EBP2 FUT1 GPC2 HIP1 HLA-DQA2 HLA-DRA HLA-F ICAM1 IFNAR1 KCNC3 LRRC37A2 MCM7 MICB MYDGF NFKBIZ NLRP4 P4HA2 PPP1R11 PSMD3 PSORS1C1 RAVER1 SLC22A31 TNFRSF4 TOMM7 YIPF2 ZKSCAN1 ZNF778
Column: CPR-57-e13558-s002.pdf-66-RAB2A

Genes (41): ABCF1 ABTB2 ACAD8 ARL17A CAMSAP2 CNPY4 COA8 CSF3 CYP3A43 DDR1 DHDDS DNAJB4 DST EFNA1 FDPS FUBP1 HCN3 HLA-DMB JAK1 KLC1 LTA MARS2 MED24 NELFE NINJ2 NUTM2B PBXIP1 PI4K2B PMVK RHOF RIT1 RNF17 SCAMP3 SH3BP2 SPPL2C SYT11 TIMM29 UBE2D4 ZBTB7B ZCCHC24 ZCCHC4
Column: CPR-57-e13558-s002.pdf-67-FOXA3

Genes (41): ADRA1A AIP ANAPC4 AP1M2 ARID3B ATF6B BTNL2 C1orf56 CCDC18 CFB CHCHD7 CPOX CRIPTO CYP2C19 DR1 EFNA3 ENTREP3 FCHSD2 FNIP1 GAL3ST4 HSPE1 IRF7 LAMTOR4 LPCAT2 NPY4R PLSCR2 PNRC1 PRSS33 PVALEF RAVER2 RPP21 SLC22A4 SLC5A3 SUCLG2 TADA1 TRIM15 TSACC UBXN6 YLPM1 YY1AP1 ZNF3
Column: CPR-57-e13558-s002.pdf-68-DDAH2

Genes (30): ARHGEF38 BMP8A CDH16 DAP3 DBP DSCAML1 DTX1 DYNC1H1 GJC2 GPANK1 GSDMA HINT1 HLA-DOA HNMT IFNA6 KANSL1 KHDC4 LCTL LDLR LPIN3 LTB MAPT PLEKHA4 POU5F1 RFTN2 RPN1 SLC25A44 TULP2 UNC5C VWA7
Column: CPR-57-e13558-s002.pdf-69-ATG16L2

Genes (10): CCR1 CCR3 CCR9 CXCR6 DPP9 FYCO1 IFNAR2 LZTFL1 SLC6A20 XCR1
Column: CPR-57-e13558-s002.pdf-70-Gene_name

Genes (40): ABO ADAM15 ARHGAP27 ASH1L ATP11A ATP5PO C6orf15 CAT CCHCR1 CCR2 CCR5 CCRL2 CEP97 DDX39B ELF5 FBRSL1 FDX2 FOXP4 FUT2 HLA-C ICAM3 KRTCAP2 LTF MRPS6 MTX1 MUC1 NAPSA NFKBIZ NXPE3 OAS3 PDE4A PLEKHM1 RAVER1 SFTPD SLC35B1 SLC50A1 TCF19 TRIM46 TYK2 ZGLP1
Column: CPR-57-e13558-s002.pdf-71-IL10RB

Genes (41): ACSF3 ACSL6 ANAPC4 ARL17A BYSL CDH15 COQ10B CSK DPF2 DTX1 EFNA4 FOXA3 HLA-DRA ICAM1 ICAM5 KCNC3 LRRC37A2 LTA MCM7 MICB MYDGF NPNT NTN5 OAS1 PGC PI4K2B PMVK PSORS1C2 RAB2A RTP3 SACM1L SFTPA2 SLC22A31 SLC22A4 SLC5A3 TIPE1 WNT3 ZBTB11 ZKSCAN1 ZNF3 ZNF778
Column: CPR-57-e13558-s002.pdf-72-ZCCHC4

Genes (38): ANHX ATF6B BTNL2 C17orf78 C1orf35 COPS6 CYP1A1 DCST2 DNAJB4 FDPS FRS3 GON4L GPC2 GUK1 HLA-DPB1 HLA-F IFNA6 IFNAR1 KIAA0319L LTB MARCKSL1 NECAB3 PCNP POU5F1 PRICKLE4 PRR15L PSMD3 PSORS1C1 RASIP1 RSPO2 SENP7 SFTPA1 SH3BP2 SPATA31H1 TOMM7 TRIM15 WHR1 ZBTB7B
Column: CPR-57-e13558-s002.pdf-73-FUBP1

Genes (41): ABTB2 ANXA11 ARL17B BMP1 CALR CDC37 CDSN CFB CREBRF CSF3 CYP4B1 DNAH8 DNAJB14 DONSON EDC3 GABARAPL2 GOLGA8K HLA-B IBA57 KANSL1 MAPT MED24 MSTO1 NCDN NCOR1 NELFE NUTM2B OAS2 PBXIP1 SNRPD2 SNX1 SPEF2 SPOP SQOR ST3GAL3 SYMPK TCF7L2 TFAP2E UBE2L6 ZPBP2 ZSCAN21
Column: CPR-57-e13558-s002.pdf-74-NUTM2E

Genes (39): ACSM4 AP4M1 BNIP1 BRD2 CIAO2A CNPY4 DCST1 E2F1 EFNA3 FRYL GAL3ST4 GJC2 GPANK1 GSDMB HLA-A HLA-DPA1 JAK1 KLC1 LAMTOR4 LMAN1L MARS2 MICA ORMDL3 PDLIM4 PRM3 PROB1 PRRT1 PSMB2 PTGFR RASSF3 REEP4 TAF6 TRMT61B VPS29 XRCC3 ZNF146 ZNF84 ZSCAN23 ZSWIM7
Column: CPR-57-e13558-s002.pdf-75-MAMSTR

Genes (34): AIP ALKBH1 CDC42EP3 CPLX3 CYP3A43 DHX30 EFNA1 EPB41L2 FBXL18 GNGT2 GSDMA HSPE1 HYCC1 IKZF3 IRF4 LKAAEAR1 MAP2 MS4A4A MSH5 NAA15 NAA20 NDUFC1 NLRP4 OBSCN P4HA2 PCMTD1 PKP2 PLEKHA4 SNX19 SPACA4 STAG3 USP49 YY1AP1 ZKSCAN4
Column: CPR-57-e13558-s002.pdf-76-IMPG1

Genes (45): ADAMTS13 CACFD1 CCHCR1 CCR1 CCR2 CCR3 CCR5 CCRL2 CEP97 CSF3 DPP9 FOXP4 FUT1 FUT2 FYCO1 HSD17B14 IFNAR2 IL10RB IZUMO1 KRTCAP2 MAMSTR MED22 MED24 MTX1 MUC1 NAPSA NFKBIZ NTN5 NUCB1 NXPE3 OAS3 PCNP PLEKHA4 PPP1R15A RASIP1 REXO4 RPL7A SENP7 SFTPD SLC2A6 THBS3 TRIM46 TULP2 XCR1 ZBTB11
Column: CPR-57-e13558-s002.pdf-78-LZTFL1

Genes (42): ACTL6B ADAM15 ADGRE3 ATP5PO BCAT2 CA11 CAT CHD1 CLMP CRIPTO DBP EFNA1 EFNA3 FDX2 GBA1 HLA-C HLA-DPA1 HLA-DPB1 IMPG2 KISS1 LTF MEF2D MOSPD3 MRPS6 MYL5 OAS1 PCOLCE PKLR PMF1 PSMD3 PSORS1C1 PSORS1C2 RPL24 SACK1E SLC25A44 SLC50A1 SPACA4 SURF2 TCF19 TFR2 TIPE1 ZAN
Column: CPR-57-e13558-s002.pdf-79-GSDMA

Genes (41): ACSF3 ACSL6 ADAMTS8 AQP4 BGLAP COL11A2 DAP3 EFNA4 ELF5 EPO EPS8L1 FAT2 FBRSL1 GABARAPL2 GATAD2A GIGYF1 GNB2 H2AC4 HEY1 ICAM3 KLF1 MCM7 MYDGF NFAM1 NPRL3 ORMDL3 PPP1R12C RAB2A RAVER1 RGS9 SPARC SUPT6H TCF12 THRA TNFSF8 TRAF3 VIPR2 WFDC2 ZGLP1 ZMYM4 ZNF655
Column: CPR-57-e13558-s002.pdf-80-KCNC3

Genes (11): C6orf15 GCDH H2BC3 PPP1R2 PREX1 SFTPA2 UPF2 WFDC10A ZKSCAN1 ZNF311 ZPBP2
Column: CPR-57-e13558-s002.pdf-81-CERCAM

Genes (21): ABO ACSF3 ACSL6 ADAM15 ATP5PO C6orf15 CAT CCHCR1 CCR1 CCR2 CCR3 CCR5 CCR9 CCRL2 CSF3 CXCR6 DPP9 EFNA1 EFNA3 EFNA4 ELF5
Column: CPR-57-e13558-s002.pdf-82-Gene_name

Genes (42): FDX2 FOXP4 FUT2 FYCO1 GSDMA HLA-C ICAM3 IFNAR2 IL10RB KCNC3 KRTCAP2 LTF LZTFL1 MAMSTR MCM7 MED24 MRPS6 MTX1 MUC1 MYDGF NAPSA NFKBIZ NTN5 OAS1 OAS3 PLEKHA4 PSMD3 PSORS1C1 PSORS1C2 RAB2A RASIP1 RAVER1 SFTPA2 SFTPD SLC50A1 SLC6A20 TCF19 TIPE1 TRIM46 XCR1 ZGLP1 ZKSCAN1
Column: CPR-57-e13558-s002.pdf-83-FBRSL1

Genes (39): ABO ASH1L ATP5PO C6orf15 CACFD1 CAT CCR1 CCR2 CCR3 CCR5 CCR9 CCRL2 CEP97 CXCR6 DPP9 ELF5 FOXP4 FUT2 FYCO1 IFNAR2 IL10RB LTF LZTFL1 MED22 MRPS6 MTX1 MUC1 NAPSA NFKBIZ NXPE3 PCNP SENP7 SLC50A1 SLC6A20 TRIM46 TULP2 TYK2 XCR1 ZBTB11
Column: CPR-57-e13558-s002.pdf-84-Unnamed_0; CPR-57-e13558-s002.pdf-105-Unnamed_0

Genes (41): ACSF3 ADAMTS13 ARHGAP27 ATP11A CCHCR1 DCST2 DDX39B EFNA4 FBRSL1 FDX2 FUT1 GON4L HLA-A HLA-C HSD17B14 ICAM3 ICAM5 IZUMO1 KCNC3 KRTCAP2 MAMSTR NPNT NTN5 NUCB1 OAS1 OAS3 PDE4A PLEKHA4 PLEKHM1 PPP1R15A PSORS1C2 RASIP1 RAVER1 REXO4 SFTPD SLC35B1 TCF19 TIPE1 WNT3 ZCCHC4 ZGLP1
Column: CPR-57-e13558-s002.pdf-85-ADAM15; CPR-57-e13558-s002.pdf-106-ADAM15

Genes (33): ARL17A CDH15 CLK3 COQ10B CSK DBP DPF2 GBA1 GSDMA HLA-DPA1 ICAM1 IMPG2 LRRC37A2 LTA MCM7 MED24 MEF2D MICB NUTM2E PMVK PSMD3 PSORS1C1 RAB2A RPL24 RPL7A RTP3 SACM1L SEMA6B SFTPA2 SLC22A4 THBS3 ZNF3 ZNF778
Column: CPR-57-e13558-s002.pdf-86-CSF3; CPR-57-e13558-s002.pdf-107-CSF3

Genes (39): ACSL6 ACTL6B ADGRE3 ANAPC4 BYSL CA11 CDC37 CDSN CHD1 CLMP DSP DTX1 EFNA1 EFNA3 EIF4EBP2 FDPS FOXA3 FUBP1 HIP1 HLA-DPB1 HLA-DQA2 HLA-DRA HLA-F IFNAR1 MOSPD3 MYDGF MYL5 PCOLCE PGC PMF1 SH3BP2 SLC22A31 SLC25A44 SPACA4 SPATA31H1 TFR2 TNFRSF4 ZAN ZKSCAN1
Column: CPR-57-e13558-s002.pdf-87-SLC5A3; CPR-57-e13558-s002.pdf-108-SLC5A3

Genes (37): ABCF1 ACAD8 AGRN ATF6B AZGP1 BTNL2 CLK2 COPS6 CRIPTO DDR1 DNAJB4 FRS3 GPC2 GUK1 HCN3 HLA-DMB JAK1 KIAA0319L KISS1 LTB NLRP4 NUTM2B P4HA2 PKLR POU5F1 RIT1 RNF17 RSPO2 SACK1E SCAMP3 SFTPA1 SURF2 TIMM29 TOMM7 TRIM15 YIPF2 ZBTB7B
Column: CPR-57-e13558-s002.pdf-88-CYP1A1; CPR-57-e13558-s002.pdf-109-CYP1A1

Genes (42): ABTB2 BGLAP BMP1 C1orf35 CAMSAP2 CNPY4 COA8 CYP3A43 DDAH2 DHDDS DST GIGYF1 GOLGA8K HLA-B IFNA6 KANSL1 KLC1 MARCKSL1 MARS2 NECAB3 NELFE NINJ2 PBXIP1 PPP1R12C PRICKLE4 PRR15L RGS9 RHOF SPEF2 SPPL2C SUPT6H SYMPK SYT11 TCF7L2 TFAP2E UBE2D4 UBE2L6 VIPR2 WFDC2 WHR1 ZCCHC24 ZSCAN21
Column: CPR-57-e13558-s002.pdf-89-C17orf78; CPR-57-e13558-s002.pdf-110-C17orf78

Genes (36): ANXA11 ARL17B C1orf56 CCDC18 CFB COL11A2 CYP4B1 DNAH8 EDC3 EPO EPS8L1 FCHSD2 FNIP1 GABARAPL2 GAL3ST4 GATAD2A H2AC4 HEY1 KLF1 MAPT MSTO1 NCOR1 NPRL3 OAS2 PLSCR2 RAVER2 RPP21 SNX1 SPARC SPOP SQOR TCF12 THRA TNFSF8 YLPM1 YY1AP1
Column: CPR-57-e13558-s002.pdf-90-CREBRF; CPR-57-e13558-s002.pdf-111-CREBRF

Genes (37): ADAMTS8 ADRA1A AP1M2 AQP4 ARID3B CALR CERCAM CPOX DAP3 DCST1 DNAJB14 DONSON E2F1 ENTREP3 FAT2 FRYL GNB2 GPANK1 IBA57 IRF7 MICA NCDN NFAM1 NPY4R ORMDL3 PRRT1 PRSS33 SNRPD2 ST3GAL3 TAF6 TRAF3 TRMT61B TSACC ZMYM4 ZNF655 ZPBP2 ZSWIM7
Column: CPR-57-e13558-s002.pdf-91-CTB-_50L17_16; CPR-57-e13558-s002.pdf-112-CTB-_50L17_16

Genes (39): ACSM4 AIP AP4M1 ARHGEF38 ATG16L2 BMP8A BNIP1 BRD2 CHCHD7 CIAO2A CYP2C19 DR1 GCDH GSDMB H2BC3 HNMT HSPE1 LMAN1L LPCAT2 LPIN3 PDLIM4 PNRC1 PPP1R2 PREX1 PRM3 PROB1 PTGFR REEP4 RPN1 SUCLG2 TADA1 UPF2 VPS29 WFDC10A XRCC3 ZNF146 ZNF311 ZNF84 ZSCAN23
Column: CPR-57-e13558-s002.pdf-92-PSMB2; CPR-57-e13558-s002.pdf-113-PSMB2

Genes (35): ALKBH1 CDC42EP3 CDH16 CPLX3 DHX30 DSCAML1 DYNC1H1 EPB41L2 FBXL18 GNGT2 HINT1 HLA-DOA HYCC1 IKZF3 IMPG1 IRF4 KHDC4 LCTL LDLR LKAAEAR1 MAP2 MS4A4A MSH5 NAA15 NAA20 NDUFC1 OBSCN PCMTD1 PKP2 RFTN2 SNX19 STAG3 USP49 VWA7 ZKSCAN4
Column: CPR-57-e13558-s002.pdf-93-RASSF3; CPR-57-e13558-s002.pdf-114-RASSF3

Genes (42): ABO ADAM15 ASH1L ATP5PO C6orf15 CACFD1 CAT CCR1 CCR2 CCR3 CCR5 CCRL2 CEP97 CXCR6 DPP9 ELF5 FOXP4 FUT2 FYCO1 IFNAR2 IL10RB LTF LZTFL1 MED22 MRPS6 MTX1 MUC1 NAPSA NFKBIZ NTN5 NXPE3 PCNP PLEKHA4 SENP7 SLC2A6 SLC50A1 TIPE1 TRIM46 TULP2 TYK2 XCR1 ZBTB11
Column: CPR-57-e13558-s002.pdf-95-SLC6A20

Genes (37): ACSF3 CCHCR1 CSF3 DCST2 DDX39B EFNA4 FBRSL1 FDX2 FUT1 GON4L HLA-A HLA-C HSD17B14 ICAM3 ICAM5 IZUMO1 KCNC3 KRTCAP2 MAMSTR NPNT NUCB1 OAS1 OAS3 PDE4A PI4K2B PLEKHM1 PPP1R15A RASIP1 RAVER1 REXO4 RPL7A SFTPD SLC35B1 TCF19 WNT3 ZCCHC4 ZGLP1
Column: CPR-57-e13558-s002.pdf-96-ADAMTS13

Genes (31): ARL17A CDH15 CLK3 COQ10B CSK DBP DPF2 GBA1 GSDMA HLA-DPA1 ICAM1 IMPG2 LRRC37A2 LTA MCM7 MED24 MEF2D MICB NUTM2E PMVK PPP1R11 PSMD3 RAB2A RPL24 RTP3 SACM1L SLC22A4 SLC5A3 THBS3 ZNF3 ZNF778
Column: CPR-57-e13558-s002.pdf-97-SFTPA2

Genes (38): ACTL6B ADGRE3 ANAPC4 BCAT2 BYSL CA11 CDC37 CHD1 CLMP DSP DTX1 EFNA1 EFNA3 EIF4EBP2 FDPS FOXA3 FUBP1 HIP1 HLA-DPB1 HLA-DQA2 HLA-DRA HLA-F IFNAR1 MOSPD3 MYDGF MYL5 PCOLCE PGC PMF1 SH3BP2 SLC22A31 SLC25A44 SPACA4 SPATA31H1 TFR2 TNFRSF4 ZAN ZKSCAN1
Column: CPR-57-e13558-s002.pdf-98-ACSL6

Genes (37): ABCF1 ACAD8 AGRN ANHX ATF6B AZGP1 BTNL2 CLK2 COPS6 CRIPTO DDR1 DNAJB4 FRS3 GPC2 GUK1 HCN3 HLA-DMB JAK1 KIAA0319L KISS1 LTB NLRP4 NUTM2B P4HA2 PKLR POU5F1 RIT1 RNF17 RSPO2 SACK1E SCAMP3 SFTPA1 SURF2 TIMM29 TRIM15 YIPF2 ZBTB7B
Column: CPR-57-e13558-s002.pdf-99-TOMM7

Genes (39): ABTB2 BGLAP BMP1 CAMSAP2 CNPY4 COA8 CYP3A43 DHDDS DST GIGYF1 GOLGA8K HLA-B IFNA6 KANSL1 KLC1 MARS2 NECAB3 NELFE NINJ2 PBXIP1 PPP1R12C PRICKLE4 PRR15L RGS9 RHOF SPEF2 SPPL2C SUPT6H SYMPK SYT11 TCF7L2 TFAP2E UBE2D4 UBE2L6 VIPR2 WFDC2 WHR1 ZCCHC24 ZSCAN21
Column: CPR-57-e13558-s002.pdf-100-C1orf35

Genes (34): ANXA11 ARL17B C1orf56 CCDC18 CFB COL11A2 CREBRF CYP4B1 DNAH8 EDC3 EPS8L1 FCHSD2 FNIP1 GAL3ST4 GATAD2A HEY1 KLF1 MAPT MSTO1 NCOR1 NPRL3 OAS2 PLSCR2 RAVER2 RPP21 SNX1 SPARC SPOP SQOR TCF12 THRA TNFSF8 YLPM1 YY1AP1
Column: CPR-57-e13558-s002.pdf-101-AATK-AS1

Genes (35): ADAMTS8 AP1M2 AQP4 ARID3B CALR CERCAM CPOX DAP3 DCST1 DNAJB14 DONSON E2F1 ENTREP3 FAT2 FRYL GNB2 GPANK1 IBA57 IRF7 LAMTOR4 MICA NCDN NFAM1 ORMDL3 PRRT1 PRSS33 SNRPD2 ST3GAL3 TAF6 TRAF3 TSACC ZMYM4 ZNF655 ZPBP2 ZSWIM7
Column: CPR-57-e13558-s002.pdf-102-CTC-_296K1_3

Genes (39): ACSM4 AIP AP4M1 ARHGEF38 ATG16L2 BNIP1 BRD2 CHCHD7 CIAO2A CYP2C19 DR1 GCDH GJC2 HNMT HSPE1 LMAN1L LPCAT2 LPIN3 PDLIM4 PNRC1 PPP1R2 PREX1 PRM3 PROB1 PSMB2 PTGFR REEP4 RPN1 SUCLG2 TADA1 TRMT61B UPF2 VPS29 WFDC10A XRCC3 ZNF146 ZNF311 ZNF84 ZSCAN23
Column: CPR-57-e13558-s002.pdf-103-NPY4R

Genes (38): ALKBH1 CDC42EP3 CDH16 CPLX3 DHX30 DSCAML1 DYNC1H1 EPB41L2 FBXL18 GNGT2 GSDMB HINT1 HLA-DOA HYCC1 IKZF3 IMPG1 IRF4 KHDC4 LCTL LDLR LKAAEAR1 MAP2 MS4A4A MSH5 NAA15 NAA20 NDUFC1 OBSCN PCMTD1 PKP2 RASSF3 RFTN2 SNX19 STAG3 UNC5C USP49 VWA7 ZKSCAN4
Column: CPR-57-e13558-s002.pdf-104-BMP8A

Genes (10): CA11 CLK2 COL11A2 HCN3 IMPG2 LTA PDE4A PLEKHA4 SENP7 TYK2
Column: CPR-57-e13558-s002.pdf-128-PDE4A

Genes (5): CLK2 LTA PTGFR SACM1L TYK2
Column: CPR-57-e13558-s002.pdf-129-SLC22A4

Genes (6): CCR1 ICAM1 IL10RB PDE4A SENP7 TYK2
Column: CPR-57-e13558-s002.pdf-131-Gene

Genes (9): BGLAP CLK3 DBP ICAM1 IFNAR2 P4HA2 PDE4A SENP7 TYK2
Column: CPR-57-e13558-s002.pdf-132-PDE4A

Genes (7): BGLAP IFNAR2 JAK1 PDE4A SENP7 TYK2 VIPR2
Column: CPR-57-e13558-s002.pdf-133-PDE4A

Genes (9): CCR9 CSF3 CYP3A43 ICAM1 IL10RB LTF P4HA2 PDE4A PLEKHA4
Column: CPR-57-e13558-s002.pdf-140-Unnamed_0

Genes (7): CSF3 CYP3A43 ICAM1 IFNAR2 JAK1 LTF PDE4A
Column: CPR-57-e13558-s002.pdf-141-PDE4A

Genes (6): CYP3A43 JAK1 LTA PDE4A TYK2 VIPR2
Column: CPR-57-e13558-s002.pdf-142-VIPR2

Genes (6): CPOX JAK1 LTA PTGFR SPARC TYK2
Column: CPR-57-e13558-s002.pdf-143-TYK2

Paper: PMC10905359
